Paper: PMC5348760
Source: Rummagene, which extracts columns of genes from supplementary tables. Genes are given as human symbols even where the study used another organism, and not in the table's order.

Column: 13072_2017_117_MOESM1_ESM.xlsx-Supplemental_Table_1-Table_S1_Protein_domains_screened_by_histone_peptide_microarray
Genes (50): SUV39H1 CDY1 ARID4A ING2 CHD8 FXR2 CHD7 UHRF1 CHD6 TAF3 PHF19 CHD1 MTF2 L3MBTL3 CBX4 ZGPAT ARID4B CBX7 FXR1 LBR SPIN1 TDRD10 SUV39H2 TDRD5 PHF1 AKAP1 MORF4L1 SETDB1 CHD2 CBX6 SMARCC2 PHF20L1 PHF20 SMARCC1 CBX8 CBX2 CHD9 SGF29 ORC1 CHD4 TDRD9 CHD5 TDRD3 TDRKH PCNA CDYL2 FMR1 ZCWPW1 CHD3 MSL3

Column: 13072_2017_Article_117.nxml--Protein
Caption: We selected 3**1**  Summary of reader domain interactions identified via histone peptide microarraysHP1β/CBX1HP1γ/CBX3HP1α/CBX5CDYL1bCDYL2CHD1CHD7CHD9MPP853BP1JMJD2APHF20UHRF1PHF1SGF29SPIN1TDRD2TDRD3GLPING2TAF3L3MBTL1
Genes (15): CHD9 TDRKH TAF3 PHF20 CHD1 PHF1 ING2 L3MBTL1 CDYL2 KDM4A CHD7 UHRF1 SGF29 TDRD3 SPIN1
